Gene lists read by software from the paper's tables and supplementary files (Rummagene). Names were converted to human gene symbols, whatever the organism studied; row order is not kept.

Genes (218): IRAG2, ADA, SP140, NEFM, S100A4, NRCAM, SMAD5, BIVM, NBL1, RGS16, RGPD2, PARD3, SCRN1, ZNF787, ADHFE1, IL18BP, EGLN3, SOX4, LRRN3, SERTAD2, ABO, MCOLN3, ITGB1, CAST, CYB561, C19orf81, CRIPT, MYBL1, PI16, SERPINE2, ADCK1, MAP4, STK26, IQSEC2, MDFIC, RGMB, PTGER2, NFKB2, CR1, CTSA, LPGAT1, LGALS14, CHI3L2, LSR, FCMR, OPN3, PCBD1, SESN1, TTC16, MAPKAPK3, PCSK1N, GIPC1, SLC40A1, SLC16A10, LRIG1, NAALADL2, ZNF208, TOX, PAWR, TRAF1, BCL2, TCEAL2, BCL11A, MPRIP, KCNQ5, BCL3, EMB, HPGD, DNAH17, MTHFD2, ST6GALNAC1, CASP1, RHOC, VANGL1, DAGLB, DACH1, MBOAT2, GPA33, NBEA, CD63, ASIC1, PECAM1, POMC, PRDM1, IL2RB, NEFL, FRAT2, RUNX2, SWAP70, PDE7A, NEURL1, NOG, ITPRIP, BBC3, SMAD1, ZC3H12D, ATF7IP2, STK17A, BHLHE40, STAP1, ITGAE, DNAI2, MAP3K5, MMRN1, TMEM263, KALRN, STAT4, COMTD1, UBE2E2, ZNF101, TIMP2, AGPAT5, PDE9A, PCDHGA10, MCC, DHRS7, ZNF22, ENC1, LPAR3, SETD9, MANSC1, CDCA7L, TENM1, NBPF15, CHMP7, NPDC1, ST3GAL6, PEAK1, MT-ND1, ST8SIA1, FAM13A, DSEL, VGLL4, PECR, RMDN2, UGP2, MEOX1, IL2RA, ARID5B, CPQ, ARHGAP32, ATP8B2, ZSWIM5, MAPRE2, AFF2, XBP1, SORCS3, SH3BP5, GREM2, SYNGR2, MTA1, LBH, AHNAK, MT1F, BTBD3, SLC25A33, CD109, BDH2, CXCR3, EDA, USP10, MATK, SNED1, TAB2, SH2D1A, FSBP, BCL7A, SLC25A4, CLIC1, LRRC2, LRRC7, CD200R1, CRTAM, FLNB, GPR15, IGFBP3, ISM1, AFF3, KLF6, IKZF2, ZBP1, CLEC11A, EPHA4, PDCD2L, NREP, SPINK2, HVCN1, CACHD1, MTA3, ATXN1, MAF, CAPN2, B3GNT9, PLP2, ARHGAP5, PTPRK, TOX2, CAMK2N1, SYNE2, GNG8, PTK7, EBF1, NAA16, CR2, DPP4, PYHIN1, APOBEC3C, SATB1, FCGRT, OSM, RHOBTB3, DPPA4, BMPR1A, DOCK3, CTLA4, CHN1, IFTAP, ZNF711
Column: 41514_2024_185_MOESM16_ESM.xlsx-CD4_Tn-name

Genes (8): PDCD1, RUNX2, SMS, CFH, PCDH1, GNAL, KCTD15, FCMR
Column: 41514_2024_185_MOESM16_ESM.xlsx-CD8_Tem-name

Genes (5): PTGER2, AHNAK, KALRN, ATP1B1, PRCD
Column: 41514_2024_185_MOESM16_ESM.xlsx-CD8_Tn-name

Genes (27): VNN2, HSBP1L1, LTA4H, TCTN3, ABCC3, EVL, MCTP2, STXBP2, SLC16A7, SERPINB1, TFAP4, SLC20A1, CROCC, PLBD1, MS4A4A, HP, ANKH, LILRA5, NBPF19, PUM3, AFF3, PLD4, KLF12, LBH, KIF21A, ARL4C, DSC2
Column: 41514_2024_185_MOESM16_ESM.xlsx-Mono_classical-name

Genes (5): ACP5, GPRC5C, ARL4C, UTF1, XYLT1
Column: 41514_2024_185_MOESM16_ESM.xlsx-Mono_non-classical-name

Genes (9): DZIP3, MRPL10, PRSS2, DTNBP1, TLR6, RNF130, HBB, SORBS3, CD3G
Column: 41514_2024_185_MOESM16_ESM.xlsx-NK_CD56-low-name

Genes (41): MXD3, RYR2, RPS25, PRKACB, ARPC5L, RPL30, RPL18A, RNF181, RPL36A, HMGB1, RPS12, MPG, LDHB, COX8A, RPS6, RPL34, EEF1G, GK5, HELLS, BIN2, RPL12, NPM1, RPS8, RPL9, RPL32, RPL22, RPL19, RPS13, GYG1, SF3B2, CEP78, APOO, RPS23, EEF1B2, RPL13, RPL10A, GAPDH, CD48, RPL7, DOK2, RRM2
Column: 41514_2024_185_MOESM16_ESM.xlsx-NKT-name

Genes (8): POLR2G, RPS13, RPS6, RPL3, RPL18A, RPL32, RPL30, RPL22
Column: 41514_2024_185_MOESM16_ESM.xlsx-Tdn-name

Genes (401): SYNE2, WDR1, CAPZB, GNAI2, LCP1, ALDOA, FCRL1, CD7, SPATA6, PSMD4, CASP1, ADAMTS17, ASXL1, CKLF, HPRT1, MEGF9, HLA-DPB1, SVIL, RALGDS, NCAPH, HELZ, PPP1R16B, FUT8, BECN1, EDAR, LAMTOR5, PPP1R18, NIFK, TXK, CXCR3, CASP4, BRK1, SLC25A5, WDR83OS, NABP2, ENO3, SNRPC, ARID5B, ACADVL, NBN, CDV3, SUMO1, NINJ2, PLRG1, PHF19, HNRNPLL, EPHX2, MPP1, PYCARD, GAPDH, EEF1B2, NFYC, PARK7, PTCH1, SESN1, CCDC141, HLA-A, OS9, TCAIM, EMC4, CHP1, MED27, GBP5, CTSA, RXRA, EVI2B, PSMA4, SIT1, MYO1F, SUB1, FAS, ARPC4, FMNL1, APOBEC3G, ARAP3, STXBP2, ILF2, MIB1, COX14, RGS19, DENND5A, STK10, CCM2, LDHA, YWHAH, SH3BP1, ROBO3, MPC1, PIN1, TSEN2, PTPN18, STK38L, RBMS3, TXN, ATP2B4, CLIC1, CD70, CLTB, LSP1, SUPT4H1, SH3GLB1, CTLA4, NRIP1, MYL6, SATB1, CTSS, PGAM1, OSGEPL1, IGF1R, TCEA3, GSTK1, MAP1LC3B, ARG1, FUT7, RBCK1, CD2, G6PD, RAB5C, PTPRCAP, DNM3, CDCA7, TRAF3, TMEM191C, RABEP2, ADPRH, CENPV, EPS15, PHLDA3, GLUD1, EMP3, PLEC, RASGRP1, CEP128, PMAIP1, HOOK1, H2AZ2, EZH2, PSMA7, WNK1, RARA, HVCN1, CFLAR, CD84, FBXO3, EIF3A, RAP1A, UQCR10, TRAIP, ARHGDIA, CCDC142, CD74, ARMCX2, SKA2, HLA-DPA1, UQCC6, NFATC1, CTSC, S100A6, REEP5, CEP57, PBXIP1, RPS27L, EPS8L1, GATA3, DAPP1, ARHGAP32, ITGB1, AKAP13, GNB2, BLOC1S1, ETHE1, S100A4, LGALS9, CLEC11A, RILPL2, PSMD8, ANXA2, GMFG, SELPLG, CAPN2, ARL6IP1, PSMD14, TADA3, TGFB1, SYNGR2, RNF138, HEATR6, CARD16, CHMP2A, TEX264, DIAPH1, KXD1, CORO1B, ZNRF1, CDKN2A, TNFRSF14, SHKBP1, CRIP1, MLLT3, PDCD4, NICOL1, PHPT1, HAGH, GYG1, SGMS1, CYBA, PPP2R2B, TAX1BP1, ANXA7, TRIM44, RECQL, PSMA6, ABTB3, RPS6, TNIP1, PDE9A, OXNAD1, RALY, VAMP5, TMEM25, EZR, CDKN2D, RAB1B, ICE1, S100A10, OTUB1, RAP1GAP2, NDUFA13, ENO1, CCR10, CCDC107, SCAND1, PSMB3, TMEM154, PCNT, ST13, CCDC167, SEC11C, HLA-DMB, POLR2J, NR3C2, GIMAP8, TMEM59, ZC3H18, TMEM71, CHD7, CFL1, PRNP, BZW2, CALM1, CPNE2, APOBEC3C, NDUFAF4, DUSP4, CCR4, CD82, AFF3, SLC9A9, SH3BGRL3, TMIGD2, AEBP1, PPP4C, TBCB, OGDH, LGALS1, STX8, EMB, FAM50A, LIME1, ETFA, PKM, FLNA, CD58, SFT2D1, PLAC8, PSMB2, SH3RF3, OVCA2, MYL12B, TRAPPC1, FXYD2, RHOG, PSMA2, HERPUD1, GIT2, FBL, SRGN, ACTR3, ZMAT2, ADAMTS10, DCHS1, PFN1, PTTG1, FLT3LG, STX10, MRPS11, COPE, TPI1, APBA2, GPS2, SLC9B1, TSHR, BBLN, VIM, TMEM179B, MPRIP, RNASEK, BSG, SNRPG, LGALS3, RAC2, ACTN4, ARPC3, FLNB, AP3S1, OPTN, TCF7, ELK3, CORO1A, BACH2, NCF4, ZNF256, TSPO, DDB1, NOG, ATP6V0B, MYO1G, RNF10, RHOA, ATRX, AHNAK, RNF144A, LRRFIP1, PTPN7, CERS6, ZNHIT1, USP6NL, DOK2, LAT2, ALOX5AP, CAPN1, ACTR1B, LDLRAP1, ACTB, PNN, ACTG1, TGFBR2, ATP6V0D1, RPS5, HLA-DQB1, TPM4, GALM, NDUFAB1, YWHAB, ARPC2, FHIP2A, DBI, BACC1, ZYX, MVP, STAM, NUCB2, SYT11, GTF3C6, CLPX, PRDX1, PSME1, COX5A, GPA33, CD53, RNF187, TM9SF2, NRG2, PSME2, SNRPB, ARPC5L, BBC3, MAP2K3, PPP1CA, ARPC1B, PSMB6, BAX, RPL32, IQGAP1, SRI, MAP4K1, NDUFB10, HSD17B10, ZC2HC1A, HCLS1, TPM3, KRTCAP2, UQCR11, AKAP7, UBE2E2, ZNF22, GPRIN3, GPR155, IL10RA, PMF1, UBE2L3
Column: 41514_2024_185_MOESM16_ESM.xlsx-Treg-name

Genes (40): APOBEC3G, CAPN2, PSME2, CCL5, CTSC, DHRS7, FLNA, S100A11, CST7, PTGER2, ADGRE5, KLF6, IL32, CAST, CLIC1, ZFP36, PSMB10, SYNE2, AHNAK, SLC75A1, SQSTM1, IFITM1, ANKRD12, IFITM2, KLRC4, CD63, PSMB9, SH3BGRL3, ARL6IP5, MT2A, SPSB3, ANXA1, WAS, OPTN, HLA-DPB1, RPS26, CRIP1, IL10RA, PRF1, DBI
Column: 41514_2024_185_MOESM17_ESM.xlsx-Shared_genes-Shared_in_at_least_4_datasets_in_Wilcoxon_tests

Genes (41): GZMA, CCL5, FLNA, CTSC, CMC1, CD99, EFHD2, TYROBP, NKG7, RHOC, S1PR5, PTGER2, PRR5L, APOBEC3C, TIGIT, S100A11, CLIC1, CST7, PRDM1, S100A4, AHNAK, DOK2, ANXA4, PSMB9, APMAP, CASP1, MYO1F, DHRS7, ARPC5L, ANXA1, PPP2R2B, OPTN, CDKN2A, STOM, SRGN, GZMB, CD63, F2R, GZMH, C1orf21, PRF1
Column: 41514_2024_185_MOESM17_ESM.xlsx-Shared_genes-Shared_in_at_least_4_datasets_in_Pseudobulk_tests

Genes (17): AHNAK, CD99, S100A11, S100A4, CLIC1, CST7, ANXA1, CD63, CTSC, DHRS7, GZMA, FLNA, CCL5, PSMB9, OPTN, PRF1, PTGER2
Column: 41514_2024_185_MOESM17_ESM.xlsx-Shared_genes-Shared_between_Wilcoxon_and_Pseudobulk

Paper: PMC11606963 (part 27 of 27)
